Paper: PMC3560292
Gene lists read by software from the paper's tables and supplementary files (Rummagene). Names were converted to human gene symbols, whatever the organism studied; row order is not kept.

Column: nihms385546.nxml--Gene
Caption: of protein-altering mutations (‘significantly mutated genes’) at a False Discovery Rate (FDR) of ≤0.10 (**Table 1**)  Statistically significant protein-coding mutations in MMTerritory (N) refers to total covered territory in bp across 38 sequenced samples. Total numbers of mutations (n) and numbers of mutations occurring in therapy-naïve disease (Untreated n) are shown for each geneNRASKRASFAM46CDIS3TP53CCND1PNRC1ALOX12BHLA-AMAGED1
Genes (10): ALOX12B, CCND1, DIS3, HLA-A, KRAS, MAGED1, NRAS, PNRC1, TENT5C, TP53
